Gene lists read by software from the paper's tables and supplementary files (Rummagene). Names were converted to human gene symbols, whatever the organism studied; row order is not kept.

Genes (1325): ZBTB42 FOXM1 RUBCNL CASP1 OSTC ELK3 CELF3 ANKRD22 LTBR RAB34 CACNG2 AK5 HOXD10 TWIST1 PPP1R16B TF S100A4 LHFPL2 ADCY5 OPCML QNG1 PRLHR NXPH1 SPHKAP CDKN3 RHOD ISG15 ASF1B CUX2 VASN TAFA2 FAM20A SPHK1 SLC8A3 CP SLC2A10 TGIF1 HCLS1 PDGFA PPM1L PTPN6 HOXA6 RCOR2 RAB20 TMSB4X IRF7 FCGR3A MYL9 FLRT1 CITED1 HES6 FOXJ1 SHANK2 VWA1 MXRA5 SHANK1 ADCYAP1R1 TEAD2 ITPRIPL1 LRATD2 CFI MACROH2A2 BST2 MAN1C1 ELAVL2 CMTM5 SLC7A7 ANGPT2 FUT9 SPRY4 ELFN2 ABCC8 ABCC3 PRKCB GNAO1 PTGFRN NFAM1 NOG ADGRE2 ZNF488 S100A8 GABRD RCAN1 SUSD5 CTSZ CARD19 NAMPT FCGR2B LOX DOK6 SLC16A3 THEMIS2 CXCL1 NTRK2 RHBDL3 GAP43 YBX3 ARPC1B FERMT3 CHRNA9 PLA2G5 HOXC10 LGALS3 GRIN1 ATP6V1G2 DLGAP1 GNG5 CIITA REEP4 HOXA2 FBLIM1 KCTD4 ACP5 TPM4 CCR5 FPR3 C7orf57 C2 SP140L ARID5A NUSAP1 TAGLN TUBB6 KLRC4 PSD2 LAMB1 SOD2 EVI2B LIMS2 MFAP4 ABRACL MMP2 CA2 FCER1G ALOX5 C1QC PRSS23 GNG5B PSMB9 CXCL11 RAB32 CYTH4 DLL1 MYOF HDHD3 S1PR3 HOXA10 SOX8 SPP1 DRAXIN NRG3 CYBB FBXO17 PCOLCE SLC25A48 HAMP FAM171A1 PAK3 SIGLEC14 FUCA2 TMEM151B AQP1 FGFBP2 OSMR GBP3 RUNX1 FERMT1 CRB2 S100A3 PI3 MARCO TNFAIP2 GPX8 C1R CLEC2B RGS16 APOC2 GPSM3 PIRT CMTM7 KCNE4 DES MYO1G NTNG2 IFITM3 GIMAP2 SNAP91 SYT13 HES5 PPP1R3B SERPINA1 NAP1L2 AMIGO2 H2BC12 SNCG SLC7A14 SERPING1 SEC24D GBP2 KCNIP2 HP F3 BCAN GDF15 SLITRK1 DUSP26 CSTA PLP2 HOXD13 HSPA6 VSTM2A MTMR11 MMP19 SPINK8 TMIGD3 ENPEP CXCL9 PBK MAOB GRIN3A PTTG1 CDCA8 MDGA2 TSPOAP1 CD14 ELF4 FSTL1 UCP2 COL1A2 PDLIM1 SERPINE1 CFAP144 ADGRB1 HPD GLIPR1 C6orf15 MFAP2 ANXA5 CXCL10 FAM222A PCDH15 NCAPH NALCN MICALL2 CREG2 MOBP ELAVL4 JCHAIN SLC15A3 SRGN TGFB2 HSD3B7 NMI CSDC2 SACK1D CDK5R2 COL8A2 SLCO1A2 VSTM2B RGR DGKB RAB3A SAT1 IER3 MN1 CTHRC1 RASGRF1 PPP4R4 LOXL2 PINLYP SFRP2 SVOP TNFRSF14 CEBPB NEGR1 CAMSAP3 SERINC2 DYNLT3 BCL7A SLA LRP4 PLPPR3 CTNNA3 HOXD9 INSYN2B SYDE1 GPR82 SLC47A2 IL2RG ABI3 COL5A2 LAIR1 EPHB1 C1QB CXCL14 HK2 COL1A1 PDCD1LG2 KCNK3 LCP1 FPR1 IQGAP3 SH3GL3 GLRA3 SHC1 FRRS1L RAPGEF4 CD69 CPLX2 LTF LILRB2 NCF4 IRF1 EN1 CAV2 LRRC32 CBR1 SCIN PEX5L CALHM6 STEAP3 NKX2-5 PLAU SRRM4 IL2RA RBFOX3 LHFPL4 PLAUR PRF1 PHYHIPL AMER3 CA10 DUSP5 KIF4A CENPU NKD1 MX2 VEGFA RGS19 ST8SIA4 HLA-DRB5 GADD45A CDK5R1 ACBD7 HSPA1B VAMP8 MTURN IL32 IKBIP GPR27 HBA2 ITPKC SLC1A1 MT1M GABRA1 RGS7 GABRB3 PLAC8 HLA-DMA SIGLEC10 FAM163B LATS2 PLIN2 TRIM67 VIM PTGS1 EYA1 GABBR2 CAPG MYT1 FAM133A UNC80 GJB2 ENHO PDE2A CHRNA1 ACAA2 ALDH5A1 GPR3 COL8A1 SCN3B ACTA2 CD248 TRIM22 IL4I1 MOXD1 TOP2A NECAB2 KIF2C SEL1L3 ZFP36 ADAMTSL4 PPP2R2C EVA1B FXYD5 PID1 HFE DMRTA2 CRLF1 CLCF1 HOXC9 CPEB3 FOSL1 WNT7B CAVIN3 TNC APOBEC3F LAMC1 SPTBN2 ELN HLA-DOA MYD88 FAM114A1 FN1 TNFRSF19 KLRC2 ADGRE5 CCDC8 FLNA ATF3 RPS6KA1 POSTN WWTR1 SERPINB8 YPEL4 GALNT9 OPHN1 ASPN CCNB2 FMOD CDCP1 CHGB DEPDC1 MCF2 NEFL SNCB LGALS1 ADAM12 SCIMP HOXD11 THBS1 OASL ALOX5AP TMEM151A RAC2 IER5L COL6A3 ATRNL1 NIBAN1 OSCAR MELK DSCAM RBMS1 KDELR3 TYMP FZD7 DISP3 FGL2 WSCD2 CPVL F13A1 OLIG2 E2F7 CPQ OLFML2B HILPDA DYNLT5 KCNQ2 SUSD2 HLA-DQB2 HLA-DPB1 OTP TMEM106C GLRX STUM AIF1 SCD PSD BATF3 SAPCD2 S100A10 SLC22A6 PITX1 PROS1 KCNB1 LGI3 KIF20A CXCR4 REPS2 CCL20 CDH20 APOBEC3G PTPN7 TNFAIP6 HLA-DMB KSR2 INAFM1 UNC13A KIF1A SNX22 GPR158 HOXA5 BGN HSPB1 HBA1 TROAP GABRG1 IL13RA2 CD300C ARPP21 GPR17 AURKA GNG12 CD74 MDK SERTAD1 FBP1 RCN3 SERPINA5 SDC1 SPX SPOCD1 FABP5 TNK2 APOL4 DUSP1 LILRB4 RUNDC3A TMEM158 LSP1 NKAIN1 ATP1A3 EPHA2 PLEKHA4 CCNA2 DDIT4L ADA2 ARL9 ESM1 NKAIN3 B2M PLBD1 AURKB SHD CST7 SAMD9L AQP9 TCEA3 SHISA7 LIF HLA-DQA2 CNNM1 COL5A1 CCL8 GNAL HOXB7 NUAK2 SQOR P3H2 CTF1 ATP2B3 TUBB4A ARHGAP18 SHCBP1 RRM2 BATF SEZ6L TMEM71 C8orf88 BUB1B SLPI PARVG SPON1 DPEP1 DCTD NAP1L3 ATP8A2 SNAP25 CRABP2 SH2D4A ARL4C ORC1 SLC16A4 IL1R1 TMEM130 TCIM CENPA PABPC5 NRXN1 PCBP3 SMIM18 UPP1 CELF5 DAAM2 TK1 MMP14 TEAD4 SULT4A1 VASP SYT4 IGFBP7 F5 PACSIN1 PDGFD LYZ MAP3K7CL FAM20C PDLIM4 UBE2S BCL2L12 KHDRBS2 SOCS3 LPAR6 HEXB RNF135 IFITM2 ADGRE1 CD99 NFKBIZ CNN3 LRRTM4 ADAMTS1 SCN2B AMZ1 MPZL2 BCAT1 MMD2 XKR7 CRISPLD1 PDLIM7 PLSCR1 LYN TLR1 CAPN5 IGFBP3 ACSL6 TLR2 MYBPH CDK2 CIMAP3 MEOX2 OMG EPCIP CLIC1 ASIC4 ACTG2 SERPINH1 PLEK C6orf141 PLPPR1 FOS SCN3A CEP55 B3GNT5 KIF21B FGF12 PLK1 PRICKLE3 TEAD3 CNGA3 MEST NEFM CENPK APOBEC3C CYTIP TMEM271 IGF2BP3 C1orf54 CAMK2A FZD2 ADAM22 PHLDA2 GPNMB SPI1 PLA2G2A NSG2 ITGA7 ARHGDIG FRY GDAP1L1 CD86 PDLIM3 RIMS2 TFPI VEPH1 PPIC IL18 AHR LRRC25 STX1B STXBP6 SLC25A24 PKIB CNTNAP4 FOSL2 SYN1 NDC80 SERPINB1 CIMAP1B RNASE2 GSX2 DDN CCNB1 SLC6A17 ARFGEF3 H2BC9 MAP2 CFD DCX LAT2 FAM110B SAA1 OTOS MAST1 ENG IQGAP1 IL13RA1 IFITM10 MCUB PLOD1 WEE1 GDF10 GPR65 COL4A1 CD44 DIRAS3 RGS1 TNFRSF1B CLVS2 HAVCR2 RBM47 CD58 PLOD2 ECM2 CCDC92B OAS1 SLITRK5 H2BC11 POGLUT3 PTGS2 DEPP1 GABRA3 SLIT1 BCL3 CD276 JPH3 LGALS9 SCRT1 TACC3 HK3 CD53 HLA-DQB1 BSN MCAM NALF1 S100A6 BRINP1 CFH EFEMP1 MS4A4A NSUN7 ATOH8 CPLX1 CALU PYCARD HPSE2 BDKRB2 TEF ANG SDC4 TUBA1C RDH10 FKBP10 FAIM2 HTR2A KCNIP3 TLCD3B KCNJ10 HLA-DPA1 DOK2 SOD3 CISH CELF4 GLMP C1QA KIAA0040 TNFRSF1A CBLN1 CALN1 KLHDC8A STX11 NET1 PYGL COXFA4L2 IGF2BP2 SIGLEC7 FKBP9 RAB36 GEM ARSJ HOXA7 THBD TCEAL2 VSNL1 PDZD4 CSMD3 RNASE3 IL1B CHD5 FBLN1 MYL12A RAB42 IGFBP5 DGKK CDC20 AMER2 MGP GAS2L3 MYORG CCN1 UGT8 CTSC IBSP SLC8A2 COLGALT1 LMTK1 IFNGR2 DUSP23 CDKN2C ANXA1 VAMP5 SLAMF8 FCGR1A SLC1A2 LUZP2 MARVELD1 COL4A2 EMILIN1 NKAIN4 HIP1R CASKIN1 GRIA2 MYT1L TNFAIP3 HPCAL4 CD2 MKX CELSR3 SOCS2 GAPT ZDHHC12 DLL3 PRPS2 UNC5A ACTL6B HERC5 NTSR2 CDKN1A MYO1F MEGF11 TUB B3GNT7 CHGA FBLN5 PCDH7 CXCL8 MAP2K3 DSCAML1 LDAF1 RASL10A SMOC1 LINGO1 NGFR GBP5 LCP2 NCOR2 GRIN2C IL6 SLN SNAI2 INA ARC MX1 CRYBG1 VNN2 TTK HRH1 FTL SCG3 LY86 FILIP1L HOXA3 EMILIN2 CD48 RAB3C RPRM SLC1A6 ICAM1 TENT5A CKS2 CLEC18B NDRG2 KIF23 COL22A1 ITGA3 BCL2A1 EMP1 SKA1 GJC1 SECTM1 GPR84 GABRG2 SERPINA3 KIF5A HLA-DRB1 DACH2 G0S2 LHX5 ARAP3 SLC2A3 SHOX2 CKAP2L SST PDIA5 GFRA1 DPP10 SKAP2 ST6GAL2 ZC3H12B HOXC4 CXXC4 TMEM179 GABBR1 IL1RN CARNS1 SPRY1 GADD45B GTSE1 ATCAY CD37 FBLL1 SOCS1 MAP1LC3C ISG20 DLGAP3 TSPO ACTN1 CDH18 MSN ADAM33 KCNJ11 PRR36 SASH3 BIRC5 HTR1A VIPR2 HBB SP100 CNTN1 EMP3 FHL3 HLA-DQA1 APOL1 PCSK6 GABRB2 CA3 ALDOC OLIG1 CHRNA4 GSDMD TRIM21 GZMA DNM3 RHOC CDHR1 SPAG4 SLC6A1 PPCS PARP9 MILR1 SAA2 GPX7 KLHL32 UBE2C SAMSN1 MS4A6A MSR1 JPH4 ADGRV1 TREM2 NUF2 XKR8 LDHA AKAP6 CASP6 IL1RAP CCL5 RNASE6 PLAT PLCB1 ZYX ATP2B2 RARRES2 RIPPLY2 PHYHIP CCL2 FA2H TMBIM1 HOXB2 VSIG4 OLR1 CHI3L2 CABP1 ANXA2 HMOX1 AQP5 RPL39L PLK3 SEMA3D IRAG1 IGFBP2 PAIP2B VAV3 PLP1 TMEM176A STC1 STMN2 TYMS ANGPTL4 TENT5B HAS2 TMOD2 SFRP4 PTPRT HOXA4 MYH7 CBLN2 PIM1 FABP7 FAM181A USP54 PDPN ETNPPL LGR5 NNMT EVA1C ATP8A1 DPY19L1 ADAMDEC1 FCGR2C ITGB2 GAD1 HLA-C GPRC5A GRAMD1B TNFSF13B TAGLN2 MT1A PNMA3 CACNG3 HMX1 BUB1 MAPT NOX4 TRIP6 CARD16 UNC79 SLC25A27 CASP4 LY96 SSTR2 KLHL4 SEMA3F CHRM1 NCAPG TMSB10 ERBB4 HSPG2 RBP1 SLC12A5 CEBPD C14orf132 CNTNAP2 RAB11FIP4 PHETA2 TCIRG1 CAVIN1 NPC2 TMT1B CYBA HCK TYROBP SMIM3 RBM8A PPP1R1A GPR183 HLF ST8SIA3 ADGRA1 TMEFF2 ADM LUM FAS PTGER4 CHRNB2 TXLNB GSAP ADARB2 PLAAT4 C1S IFI6 NRSN1 TMEM100 FBXL16 DOK3 C1orf162 SPOCK3 HS3ST3B1 AEBP1 C1RL DLGAP5 S100A9 LOXL1 BACE2 SMIM45 HLA-A TES MTMR7 HLA-DRA NPNT ARHGDIB PDIA4 CA9 CTSS CD151 OSM CDH22 SYT1 TOX SLC11A1 RAMP3 RTP5 CD63 JAK3 HTRA3 C5AR1 EMILIN3 RHOJ OPALIN NEU4 VAT1L CYTL1 RTN1 IQGAP2 BMP2 PPP1R15A MS4A7 GALNT13 SGSM1 SLC2A4RG NCF2 GBP1 PCSK2 MMP9 OAS2 CDC6 PGAP4 RARRES1 CRY2 MRC2 JUNB PHACTR3 LXN VCAM1 TNFRSF11B TGFB1I1 USP43 C3AR1 IFI44 LILRB1 NEK2 CHST2 GMFG DPYD OCIAD2 SERPINF1 FAM13C COL6A2 LRTM2 HCST S100A16 LEFTY2 MMP7 PTX3 TMEM176B CDCA2 BTBD17 SLC17A7 SNAI1 LASP1NB SYN2 CHI3L1 DPP4 CD163 CLEC5A CCN4 TPX2 PCLAF PSRC1 IQSEC3 C3 SLC1A5 ZDHHC22 EFEMP2 L1CAM FGFRL1 HJURP KCNE3 SH3GL2 IL10RA SSTR1 PLVAP IGFBP4 AKR1C3 HLA-B CDC45 CLEC7A ST14 SELL ITGA5 SRPX2 SIGLEC9 EHD2 FCGBP MYBL2 FSTL5 PSMB8 MAFF CDK1 TM4SF1 LOXL3 SEC61G ITGB4 SAMD9 SHISAL1 HOXB3 NEK6 SPC24 IGFN1 KCNN2 CADM2 ADGRB3 DNAJB1 CD300A TNFRSF12A COXFA4L3 PARP12 EPSTI1 RUNX3 TNR SLC43A3 SPRY2 SYP KLRC3 MAPK8IP2 KCNC2 OLFML3 CCR1 KIFC1 TCAF2 NMNAT2 NCF1 ARSD GRIA4 STAB1 TPPP FCGR2A PRKCG CD300LF SPON2 ADPRH PAK5 COL3A1 FKBP5 LRRN4CL DUSP6 STAC PLEK2 CD101 PIMREG UNC93B1 CD3D TGFBI KCNJ9 CD93 CD52 EGR1 TEX26 S100A11 EGR2 SMPD3 TSTD1 CD4 SLC27A3 SV2B USH1C HRH3 CALY CRTAC1 FLNC CNTN3 TIFA JUN DENND2D TIMP1 TREM1 PTPRC NKG7 UBE2T LAPTM5 TGFB1 HSPB6 SERTAD3 CTTNBP2 CAV1
Column: Table4.XLSX-Supplementary_Table_4-Supplementary_Table_4_1669_DEGs_in_the_TCGA_cohort
Caption: Click here for additional data file

Genes (569): PIR ANGPTL4 FUCA2 COL4A1 TNFRSF12A C1QB SLC7A7 H2BC12 DPP10 TNFAIP8 SH3GL2 SYNC PTGS1 HLA-DQB1 CCN1 DACH2 PAK5 NOL4 PLCB4 PGAP4 FCER1G GCH1 NMI PLOD1 TMEM71 TSPAN7 PDLIM1 DCTD RBMS1 PI3 STEAP3 RNF149 SKAP2 SMOC1 CTHRC1 RDH10 KLHL32 LAMC1 BMP2 RTN1 CEBPB GEM PAMR1 SLITRK1 TMEM35A FCGBP CTBS TUBB6 GIMAP2 TNFSF13B CLEC5A CUX2 GNG4 GPR84 C3 THEMIS2 SULF1 TRIM6 KCNJ10 SNAP25 SRGN CYP1B1 KCND2 NAP1L2 MYOF CSMD3 COL1A1 PTGS2 SLA HCK AEBP1 FAS BST2 CD93 IFI44 PROS1 OLFML2B ABRACL KISS1R GRIA4 SLC1A6 CXCR4 GPR183 SLC25A43 FGFBP2 PTX3 RNASE2 AK4 CA3 OLFML3 SEPTIN3 WASF1 ERRFI1 DDX25 PSD2 NALF1 CXCL10 TNC LINGO1 TCIM IGFBP5 BEX1 DDIT4L DYNLT3 S100A8 LUM CASP4 TNFAIP3 CAPG COXFA4L3 CP TAGLN2 LAMB2 BLVRB GBP2 PLPPR1 CPVL SLC6A1 SQOR VCAM1 C1R UNC79 SPHKAP B3GALT2 TNFAIP6 FAM222A MX1 P4HA2 ACSS3 MCUB SOD2 LY96 IER3 OCIAD2 TYROBP ARHGAP18 BACE2 GBP3 LTBP2 BCL2A1 F3 LRRTM2 TWIST1 CD14 HILPDA BHLHE40 C1orf162 RFTN2 HMOX1 IL6 AMIGO2 SLAMF8 SOX8 STC1 HOXC6 HLA-DRA LRRN4CL FAM114A1 FLNC SLITRK5 FABP5 BRINP2 UPP1 HEBP1 OSMR EFNB2 S100A9 SCG3 CHGB PPIC MAFB GBP1 IBSP PLAAT4 PLA2G4A CNTN3 IGFBP3 PCOLCE SEC61G FXYD6 DIRAS3 CCL20 LIPG COL15A1 CBR1 TSTD1 CA12 ALDOC LIF CHI3L2 ISG20 HLA-DPA1 CPQ KHNYN H2BC12L MT1M UBE2QL1 FHL2 IFI44L PHACTR3 MAP3K8 SCN3B SLC16A4 AMPD3 RNASE6 HEXB TNFRSF1B MAP2 SAMD9L LAMB1 DOK6 SLC7A14 RASL10A ITGB2 RIPPLY2 ACTN1 MS4A4A IRF1 SYTL2 SPAG4 ZNF711 MN1 LGALS3 NCF2 TLR1 SLC43A3 TCIRG1 FMOD CD37 ASS1 FCGR2B CD69 HLA-DMA MMP9 PLA2G2A PHYHIPL GLIS3 TPPP3 BCAN CSF2RB COL8A1 NFKBIZ PAK3 SLC44A3 FBLN5 FOS FGF12 PLOD2 LHFPL3 HERC5 ATP1A3 SPP1 ITGA5 HSPB1 ANXA2 CSRP1 CXCL8 CYTIP GFPT2 ZFP36 PCSK1 RAB33A SERPINF1 SUSD5 TREM1 GBE1 ZFPM2 DUSP26 RARRES2 GNG12 CSTA SMIM3 TRIP6 CD58 IL13RA1 GLIPR1 GPR65 NAP1L3 GABRA1 ARPC1B NIBAN1 NAMPT SDC2 ASPN CIMAP3 TGFBI TOX3 LHFPL2 LYZ CDH18 LRRTM4 AQP1 TMEM100 GPR17 DCX LOXL1 NNMT CXXC4 TGFB2 PLXDC2 ST6GAL2 LAPTM5 CNGA3 MOXD1 GPNMB SNAP91 SERPINA1 GLMP PRPS2 TMEM176A RNASE4 IGFBP2 OLIG1 RND3 NDRG2 PPP1R15A FN1 HRH1 TAGLN PDPN IQGAP1 SLN CLIC1 MNDA CH25H WWTR1 S100A10 COL1A2 LRP4 EVA1C KCNB1 MXRA5 RBP1 FLNA SLC1A1 EMP3 ASCL1 VMP1 CD44 HLA-DQA1 RUNDC3A PLBD1 G0S2 CHI3L1 SDC4 GPX8 CMTM5 PCOLCE2 PCSK2 BEST3 BIRC3 RALYL CNTN1 FXYD7 SCN2A CD163 DDB2 VAMP8 ACTL6B DHRS3 RUBCNL HAS2 EFEMP2 RAPGEF4 EPHB1 ATP6V1G2 FGF13 TREM2 LGALS1 CHRNA9 USP54 COLEC12 LTF SLC2A3 MSTN PABPC5 ENHO SLC16A9 TMT1B DEPP1 SERPINH1 RIMS2 MAN1C1 SERPINE1 OLIG2 BCAT1 PLP2 CADM2 NSG2 PLP1 ELAVL2 KCNN2 CCR1 INA EVI2B FAM133A LY75 SPOCD1 FERMT1 CXCL14 NDRG1 OSBPL3 CA10 ADGRA1 CPLX1 ELMO1 ANG SERPINB1 SHD IL10RA C1QC POGLUT3 COL3A1 INAFM1 SEZ6L ANXA1 SYT4 PYCARD NOG RGS1 XKR4 FKBP9 SNX10 NXPH1 GNAL FCGR3B ATCAY COL5A2 ITGA3 SCIN CTTNBP2 ADM SAMD9 PLA2G5 HSPA6 CD99 CFH CAVIN1 GABRB3 TAFA5 AMOTL2 KCNE4 GABRG2 COL5A1 GSAP DTX3L NRSN1 TIMP1 C5AR1 GADD45A ABCC3 DYNLT5 CDH10 ADAMTS1 CLEC2B DPYD CFI WIPI1 IL1B ADA2 DSCAM ETNPPL SLC2A10 SERPINA3 C1QA ADORA3 TMEM45A CRTAC1 FZD6 SERPING1 CASP1 METRNL SLC47A2 F13A1 IL1R1 NCAN GDAP1L1 AMER2 JUNB PSRC1 HLA-DMB CHST6 S100A4 HOXA5 KLRC3 TMEM158 CYBRD1 S100A11 PYGL FZD7 HCLS1 FKBP5 ALOX5AP MVP LAIR1 IGFBP6 CLGN TNFRSF1A EPCIP LRRN1 NPC2 DKK1 PRSS23 LYN FLRT1 KIF21B NUPR1 EMILIN1 HLF PLAT C1S CTSC C7orf57 HAMP CAV1 LGALS3BP COL6A2 POSTN GALNT13 IFITM3 RAB27A SLC24A3 ZNF488 ARSJ DNAJB1 ATOH8 ZNF217 EMP1 VIM COL6A3 TLR2 CD109 CRYZ EFEMP1 TRIM22 UGT8 TAFA2 C1RL LOX MAP3K7CL ZNF804A SLPI LDHA PLAU FAM110C GCA RNF135 GJB2 VSIG4 COL4A2 MDK PARP12 IL13RA2 AHR STEAP1 PTGFRN CEBPD SFRP4 CRYBG1 CCL2 PLTP CTSS PLAUR OAS1 VEGFA PKIB CRB1 NCR3LG1 YAP1
Column: Table6.XLSX-Supplementary_Table_6-Supplementary_Table_6_581_DEGs_in_the_GSE16011_cohort
Caption: Click here for additional data file

Genes (1039): IGFBP7 GEM IER2 PDLIM1 KCNJ9 HPCA CCL2 P3H1 SOCS1 SAA2 ATOH8 ZDHHC12 BATF BST2 DNAJB11 OSM RASL10A FLNC OLFML2B COPZ2 IRF7 CKLF CTSB NTSR2 HLA-DMA PRSS23 SRGN RGR NKG7 FBLN1 CELF5 GZMA ADAM9 SERPINB6 SLC12A5 ATRNL1 CKS2 ADGRV1 COTL1 BCAT1 GLMP KDELR2 STAB1 RRAS GLRX MYO1B GAP43 TLCD3B RHBDF1 TPX2 MXRA5 FRZB CDKN1A SAA1 PLAT CIMAP1B PHLDA2 FBXL16 HLA-DRA VASP NUPR1 ETNPPL SHISA7 SOD3 MMP19 TNFRSF14 SLC15A3 DUSP5 FAM114A1 PRKCG MMP7 RCN3 HOXC10 CDK2 PACSIN1 NRGN DNALI1 RHOJ C1QTNF4 KCNN1 TYROBP LIF SLC1A2 NIBAN1 INA SPI1 NSG2 GABRD PDPN PDLIM4 CCL5 CLEC5A DLGAP1 TREM2 HOXA10 FERMT3 CSMD3 CHRNA9 TXNDC17 MYADM DNAJB1 C1orf162 CD93 TMBIM1 SBNO2 PI3 LPAR6 PSD FES KLRC2 GNG5 TGFBI LCP2 SLN MYO1G MGST2 SERPINB8 FOXJ1 SPATS2L SCRT1 LAPTM4A SUSD2 SP100 ASF1B COL18A1 CASP4 SMC4 PLA2G5 IFNGR2 POSTN UPP1 ARHGDIG IFITM2 FCGRT PCOLCE2 HMGB2 C1R GDF15 FCGR1A TRIP6 TAGLN3 GLA NDRG2 SVOP SPRY2 MARVELD1 CDC42EP5 TMEM158 NOX4 GAPDH SYNPR MAN1C1 SMIM45 COL3A1 LUZP2 HES5 SQOR TMSB4X BHLHE40 HSPA6 TYMS ANXA5 SERPINA3 ADAMTS1 PLEK2 ADM VEGFA FABP5 FKBP9 ARID5A OLFML3 LST1 ARHGDIB PLP2 SPTBN2 ARHGAP9 BCL2L12 SEC61G APOBEC3G DCTD ELAVL2 FOSL2 HOXD11 COL8A1 SLC8A2 TK1 JPH4 CA9 FCGR2B PKIB HRH3 BCAN SERPINH1 MSMP NEGR1 KIF5A TCIM SEC24D MYOF TPM4 CHGA ACTL6B VASN CCN1 FMOD SOD2 SLPI CAMK2A SYDE1 HOXB3 SMOC1 GBP2 ST8SIA3 PSME2 CTSS TNFRSF1A CPLX2 ABRACL C1QTNF1 SERINC2 DAAM2 FCGBP GDAP1L1 SMS IQSEC3 HOXD10 EPCIP IL32 SHISAL1 UCP2 ACP5 FHL3 ACTA2 SPHKAP HLA-DQA1 ARHGAP18 PLS3 SLCO1A2 S100A6 DENND2D PLEKHA4 UBALD2 CRYM HLF DUSP1 PLIN2 RELB ZFP36L2 SLC1A6 GABRA5 PLOD2 F13A1 TNR LYZ CCN2 SLC27A3 P4HB CSTA SEL1L3 EPHA2 TGFB1 SLC25A48 CAVIN3 ABCC3 EIF4EBP1 GADD45A PDLIM7 CALY C4A S1PR3 RNF135 LOX IL4R TMEM176B ITGA5 KANK2 COL5A1 ITPKC PDIA5 SNCB HLA-C TMEM179 COL5A2 IGFLR1 SEC61B IKBIP AURKB BATF3 SERPINE1 GNG12 IFI6 IFITM1 IGFN1 SERPINB1 IER5L FBXO17 RGS16 CHST2 NEURL1 WEE1 ZFP36 GBP3 SYN1 ARPC5 CLEC18A MMP2 ESM1 DPEP1 ATCAY EMP1 LXN SLC2A4RG MMP9 CPNE6 GRIK2 TM4SF1 SRPX2 CEBPB RBPMS EMILIN2 RRM2 VSNL1 HSPA5 TEAD3 FBLN5 FLNA APOL1 NRP1 THBD PSMB8 CD74 ZYX HLX NCF4 IL1RN CBLN2 GRIA4 HOXB2 HOXD9 PRLHR SNX22 SIGLEC9 PLAAT4 MXRA8 SIGLEC7 SULT4A1 FAS NLRC5 PHYHIP UNC5A ACSL6 SHANK1 COL1A1 ACTG2 MAPK8IP2 PGK1 HSPB1 RIMS2 CALHM6 NEFL LGALS3 KCNIP3 NOG GABRB3 CFI CRB2 DOK2 USH1C SERPINA1 PTPN7 COXFA4L3 UBE2C GABBR1 CFD CA12 MGP SYNC FPR3 HK2 HK3 ADAM12 STMN2 FCGR2A LRRC25 PYCARD CAV2 FTL CD300A FAM20C SERPINF1 SYT1 CAV1 SCN3B CALU IBSP ITGA3 SYP IQGAP1 LAMC1 MAP3K7CL APLN CD44 CD14 DOK3 C3 HSP90B1 MTMR11 CAPN5 VSIG4 ATP6V1G2 MYL12B FAM20A CABP1 GRIN1 OSTC CRTAC1 FSTL1 MYBPH PARVG YBX3 SLC67A1 TCEA3 IGFBP3 GABRG1 SDC1 DDB2 LUM CLIC4 AGTRAP NAMPT CCNB1 SLC47A2 INAFM1 RAB34 HCLS1 GJC1 TEAD2 PYGL CMTM7 APOL4 MMP14 CDH20 RGS3 CDKN3 SLIT1 IL1RAP NGFR PPP1R18 PSMB9 SFRP2 UQCC5 TMEM176A CD53 CNTNAP2 GABBR2 LRRN4CL CXCL10 ITGB2 APOBEC3C CITED1 GRIA2 CALD1 CD58 TMEM130 C5AR1 LTBR RFTN1 SYT4 OST4 CENPF GRN TGFB2 DLL3 EGR1 IL6 HSD3B7 FN1 ENG CNN2 OSCAR NRXN1 PPP1R15A ECSCR OAS1 KCNJ4 P4HA2 DEPP1 RCAN1 ACBD7 GPX8 DGKB CAPG OSMR SNAP91 CCR1 PGAM2 PLP1 CELF4 CD4 MUC1 AK2 MRC2 LOXL1 TTYH3 BTBD17 NAP1L2 CD63 CXCL8 RETN RAC2 S100A9 ATF3 FAM181A RUNDC3A MAP2K3 LSM10 SLC17A7 MOBP CHRM1 PDLIM3 FABP7 CA3 HMOX1 RUBCNL IL2RG HSPA1B ARL4C DISP3 NKAIN4 CTSD CDC20 PCSK2 COL1A2 HSPB6 MSR1 PDZD4 CA10 CDK5R2 MDK LY96 THEMIS2 S100A10 PLPPR1 GALNT13 HILPDA STXBP2 TLR2 CD151 LAMA4 EMILIN1 BUD31 LGALS1 PROS1 IL13RA2 LGALS9 CPQ IFI16 AMER2 TUBB6 IL1R1 CASKIN1 CIMAP3 RBP1 ARPC1B CD248 PLBD1 DUSP6 PPIB HLA-F CD164 RPRM HLA-DQB1 ADAMTSL4 CLIC1 SOX8 CIITA ISLR TENT5A RIMS1 TGFB1I1 MYO1F MS4A6A TRIP10 HCST CDH18 ECE1 TNNT1 GADD45B SPP1 SLC43A3 SEZ6L PLEK TFPI PLOD3 MANF MAP3K6 PLPPR3 GMFG SLC6A17 ITGA1 CFAP144 MOXD1 SPON2 LMNA MS4A4A ZNF488 FXYD7 SNAP25 LAPTM5 VIM GPR17 MCAM WNT7B PLA2G2A STEAP3 SV2B SLC7A7 NECTIN2 CARD16 CD163 CTSZ ITGB4 PIM1 NFKBIZ CTSC VSTM2A SYT13 S100A3 TGIF1 TIMP1 RHOC SNCG JUN FAIM2 HTRA3 GABRG2 SERPINA5 C1RL NPC2 SPOCD1 GJB6 NOP10 VAMP8 IGFBP5 FBP1 UBD CD99 NUSAP1 CAMSAP3 VMP1 SP140L C6orf141 FILIP1L IFI44 PRDX4 PHACTR3 CAVIN1 CFH RARRES2 TAGLN2 CTSL MSN SHKBP1 LOXL2 NMNAT2 KIAA0040 RTN1 GBP1 C1S GGT5 CPVL EXOC3L2 KCNJ11 FCGR2C IRF1 RAB13 SPRY4 ANGPT2 B2M TNFAIP2 TMEM255B FUCA2 KRT7 EGR2 MICALL2 OPHN1 TPM2 JCHAIN FBLIM1 MYL6 THBS1 TMEM151B CLEC2B CKMT1A MYT1L SH3GL2 PTTG1 CD3D CDKN2C HEXB TMSB10 CALN1 GLIPR1 HES6 FTH1 MYL12A TREM1 FAM187A PTPN6 IQGAP2 CPLX1 ICAM1 ARPP21 MAFF PCLAF VIPR2 MCUB FZD7 HMX1 ARC H2AJ ISG20 ACTB IGFBP4 SCIN PTPRT SOCS3 CACNG2 C1QC A2M CP PDE2A RDH10 TUBA1C JUNB DGCR6 SAT1 PCDH15 HCK JPH3 CMTM3 LILRB4 COL4A1 IGFBP2 SCG3 ADCYAP1R1 FERMT1 ENHO OMG CLEC18B IFI30 BRI3 SLAMF8 NMI GPSM3 DUSP26 ALOX5AP CCK MT2A LAIR1 FOSL1 IFITM3 SYN2 ANXA1 CHI3L2 PDIA4 CAPS NRSN1 PLOD1 SFRP4 PARP9 CD68 FXYD5 KCNC2 ST6GAL2 SPAG4 PPP1R1A SHD HSPA1A BGN BACE2 EN1 IER3 FHOD1 KIF2C ADARB2 FPR1 PTX3 PABPC1L BTBD19 LILRB3 MMD2 MYH9 ANXA2 KCNIP2 CXCR4 GABRA1 LAMC3 RNASE4 MS4A7 P3H2 RBFOX3 FCER1G CARD19 F3 CAMKV OCIAD2 ITGB1 ATP1A3 CDH22 METRNL SHC1 ANG S100A8 RAPGEF4 DIRAS3 ATP2B2 NCF1 CD37 SDCBP HLA-B PIMREG CA4 LRTM2 CSRP2 COL12A1 TEAD4 PHYHIPL TWIST1 SIPA1 PODNL1 IL18 LRRC32 TMEM35B CKMT1B VWA1 TROAP ARAP3 ALDOC HOXA7 MYD88 HAMP SNX10 CHI3L1 HLA-DPB1 C1QB TUB COL6A2 PLAUR CHPF PLAU EFEMP2 KDELR1 REXO2 GSDMD CNN3 TOP2A PCOLCE CSDC2 RPH3A RBFOX1 FGFRL1 CD52 PPP2R2C SERTAD3 NEFM S100A4 PSRC1 UNC93B1 LAMB1 SECTM1 IL1B ST14 TYMP KDELR3 IGF2BP2 TTC9B CYBA FAM163B RNASE2 CLCF1 HLA-DMB ANPEP VAMP5 TNFRSF12A SOCS2 ARHGAP4 PPIC BIRC5 COXFA4L2 BRINP1 TSPO CDHR1 HLA-A SH3GL3 TMT1B C4B LAMB2 ZDHHC22 GPR65 GABRA3 SLC16A3 CNTN1 S100A11 RAB42 EMP3 CBR1 NRM RBMS1 C1QA NECAB2 AIF1 MYL9 COL4A2 CELF3 COL22A1 SERTAD1 NPNT OLIG1 COL6A1 SSTR2 HLA-DOA TNC TCIRG1 NEK6 ABCC8 GNLY CASP1 CLEC7A KCNE4 ISG15 RPS27L AEBP1 SLC1A5 C2 NPY TNFAIP8 PLEKHG2 RGS1 WWTR1 BCL3 MMP11 CD276 GPX1 GALNT9 TAP1 FCGR3A PLVAP IGFBP6 COLGALT1 BTG3 UNC13A ANGPTL4 SERPING1 STC1 EHD4 ALOX5 CHGB VKORC1 ELFN2 COLEC12 RAB3A RAB32 SST DPYD SEMA3F TNFAIP3 NPM2 EVA1B LDHA DUSP23 OPALIN FKBP10 MYBL2 ASIC4 PTGFRN MAOB CD48 TNFAIP6 PLXND1 CTHRC1 KLHDC8A BTN3A2 CCNB2 MVP LTF S100A16 IL4I1 REPS2 SPHK1 CXCL14 CEBPD EFEMP1 HLA-DPA1 HSPG2 SH3BGRL3 ATF5 MPPED1 RUNX1 ACTN1 C1orf54 HPCAL4 HLA-DRB1 APOC2 VSTM2B PLK3 GPNMB GPX7 EHD2 MFAP2 NNMT NEU4 DDIT3 BCL2A1 TAGLN HP SHANK2 EVA1C GYPC DLGAP3 TMEM45A SLC11A1 PLSCR1 PINLYP G0S2 LGALS3BP DDN RTN4R ORMDL2 H2BC12 TACC3 REEP4 KIF21B COL6A3 SPRY1 SULF1 FOS LAP3 PFN1
Column: Table5.XLSX-Supplementary_Table_5-Supplementary_Table_5_1114_DEGs_in_the_CGGA_cohort
Caption: Click here for additional data file

Genes (10): HSPA9 HSPA5 HSPA4 HSPA1A HSPA6 HSPA1L HSPA12A HSPA12B HSPA8 HSPA4L
Column: Table3.XLSX-Supplementary_Table_S3-Unnamed_1
Caption: Click here for additional data file

Paper: PMC8904718
